Paper: PMC8683436
Source: Rummagene, which extracts columns of genes from supplementary tables. Genes are given as human symbols even where the study used another organism, and not in the table's order.

Column: 41467_2021_27607_MOESM4_ESM.xlsx-S4-Fig_S4_ELISA_measurement_of_OSM_in_BMDM_conditioned_media_upon_indicated_stimulations_pg_mL
Genes (8): CCL2, CCL5, CXCL1, CXCL10, CXCL5, IL1B, LIF, TGFB1

Column: 41467_2021_27607_MOESM4_ESM.xlsx-S6e-Fig_S6e_Cluster_abundance_in_MNB_panel_of_CD45_cells
Genes (14): BBS9, C12orf57, C2, C3, C4A, C5, C6, C7, C9, NUCLEOLIN, PLAC8, POLR3H, SUPT20H, TBL1XR1
